Paper: PMC12759042
Gene lists read by software from the paper's tables and supplementary files (Rummagene). Names were converted to human gene symbols, whatever the organism studied; row order is not kept.

Column: CTM2-16-e70557-s003.pdf-0-Gene_symbol
Genes (22): PRPF8 PDLIM3 PLA2G15 NPR1 PRNP PTGFRN SCCPDH ISLR IFT74 DDOST ANAPC1 ITGA6 ARL13B HYI PBLD ZBP1 DNAAF5 C19orf33 ECHDC3 TSPAN15 MELTF ALG2

Column: CTM2-16-e70557-s003.pdf-1-C8orf34
Genes (25): VPS35L DDAH2 NLRC4 ATP1B1 MAOA NEK10 PTMA RPL35A MUC4 GNB1 TMED7 ZG16B SPTAN1 EPCAM DSC2 RNASE4 SNRPA MYO1D EPHX1 NXN MLYCD ACAD9 CS CFAP52 TSG101

Column: CTM2-16-e70557-s003.pdf-2-CALM1
Genes (21): ARF6 TSLIG1 PLOD2 PEF1 EGFR ANXA13 SDCBP WDR13 GYS1 CAVIN2 GSTM5 PFDN6 PREPL NCKAP1 ENAM HDAC2 PCBP1 HDGFL3 VPS18 TJP1 RPL15

Column: CTM2-16-e70557-s003.pdf-3-ERICH3
Genes (10): TNS1 MTMR2 ANO6 ARHGAP1 CNN1 RTN4 PSME3 PODXL HMGB3 NUDT16L1
